Source: Rummagene, which extracts columns of genes from supplementary tables. Genes are given as human symbols even where the study used another organism, and not in the table's order.

Genes (621): ABTB1 ACTA1 ACTN1 ADAMTS1 ADAMTSL2 AGTR1 AHNAK AHSA1 AKAP12 AKAP13 AKAP9 AKIRIN2 ALDOA ALYREF ANGPT4 ANGPTL2 ANKRD12 ANXA1 ANXA2 ANXA6 AOX1 APOD APRT ARL14EP ARPC2 ARRDC3 ATF4 ATP1B3 ATP5MK ATP6V0E1 ATP6V1C1 B2M B4GALT4 BAG3 BCLAF1 BHLHE40 BMP4 BMP5 BOD1 BZW1 C1QTNF1 C1QTNF2 C1R C1S C4A C7 CACYBP CADM2 CALCOCO2 CALM1 CALM2 CALM3 CALR CAPN5 CAPN6 CAST CAVIN1 CAVIN3 CCDC80 CCN1 CCN2 CCN3 CCT2 CCT3 CCT4 CCT5 CCT6A CCT7 CCT8 CD164 CD302 CD44 CD55 CD81 CDC42EP1 CDC42EP2 CDK9 CDKN1A CDKN1C CEACAM1 CEBPZ CERCAM CFD CHCHD2 CHD4 CHD9 CHIC2 CHMP4B CHMP5 CHORDC1 CIRBP CITED2 CLCC1 CLDND1 CLEC3B CLIC1 CLIC4 CNTFR COL14A1 COL1A1 COL1A2 COL3A1 COL4A1 COL5A1 COL8A1 COPZ2 COX4I1 COX7A1 COX7A2 CPXM1 CREB3L2 CREB5 CRYL1 CST3 CTDSP2 CTSB CTSC CXCL12 CXCL3 CXXC5 CYB5A CYB5R3 CYBA CYCS CYP4B1 CYP51A1 DAD1 DBI DBN1 DBP DCHS1 DDAH2 DDIT4 DDX21 DDX24 DDX31 DDX5 DENND2B DHRS7 DLC1 DLK1 DNAJA1 DNAJB1 DNAJB11 DNAJB9 DNAJC1 DNAJC3 DOCK9 DPH3 DPM1 DPT DTX1 DUSP1 DUSP6 EBF2 EEF1B2 EFEMP1 EFHD1 EID1 EIF1AX EIF1B EIF2S2 EIF3CL EIF4A1 EIF4A2 EIF4EBP1 EIF5 EIF5B ELOC EMP1 EMP3 ENC1 ENPP1 ENPP2 ENTPD2 ENY2 ERF ERRFI1 EVA1B EXOSC6 EZR F2R FADS1 FADS2 FAM114A1 FAM32A FAM78A FAP FASN FBLN1 FBLN2 FBN1 FBXW8 FCGRT FDPS FGL2 FIBIN FILIP1L FKBP4 FMOD FN1 FOSB FOXN3 FRMD6 FST FSTL1 FUBP1 GABARAP GADD45G GAS6 GFPT2 GLIPR2 GLT8D2 GLUL GNG11 GNG2 GNG5 GOLM2 GPAA1 GPC1 GPR153 GPX3 GSPT1 GSTM1 GTPBP4 GUCY1B1 H2AZ1 H3-3B HBP1 HDAC7 HERPUD1 HEXIM1 HEYL HIGD1B HINT1 HMGB2 HMGCLL1 HMGCR HMGCS1 HNMT HNRNPAB HNRNPF HPCAL1 HPGD HSP90AA1 HSP90AB1 HSP90B1 HSPA14 HSPA1A HSPA4 HSPA5 HSPA8 HSPB1 HSPB6 HSPD1 HSPE1 HSPH1 HTRA1 HYPK ID1 IDI1 IER2 IER5L IFI6 IGF2 IGFBP3 IGFBP6 ILK INTS6 IP6K2 IRF3 ISLR ITGA5 ITGBL1 ITIH5 ITM2C JAK1 JMJD1C JUN JUNB JUND JUP KLF13 KLF4 KTN1 LAMA2 LAMA4 LAMB2 LAPTM4B LDLR LFNG LGALS3 LIN7C LINGO1 LIPG LLGL1 LLPH LMO4 LOXL2 LPAR1 LRRN4CL LSM1 LSP1 LTBP4 LUM MAGED1 MAN1A2 MAN1C1 MANF MAPRE2 MARCKS MAT2A MATN2 MBNL2 MEOX2 METAP2 METRNL MFAP2 MFAP4 MFAP5 MFGE8 MGST3 MLF2 MME MMP2 MORF4L2 MOSPD2 MPZL1 MRC2 MRGPRF MRPL17 MRPS6 MSMO1 MT-ATP6 MT-ATP8 MT-CO2 MT-CO3 MT-ND1 MT-ND3 MT-ND4 MT-ND4L MT2A MTDH MTHFR MUSTN1 MXRA8 MYL11 MYL6 N4BP2L2 NAB2 NAV3 NCOR2 NDFIP2 NDN NDUFB9 NDUFS7 NFE2L2 NFIA NFIB NFKBIZ NHERF2 NIFK NME1 NOL7 NOP10 NOVA1 NPDC1 NPPC NR3C1 NR4A1 NREP NRK NTRK2 NUDC NUMBL NUPR1 OAT OCIAD1 ODC1 OGN OLFML2B OLFML3 OSR1 OSTC OTOR PAPOLA PCBP2 PCDH18 PCMT1 PCOLCE PDCD4 PDCD6 PDE4A PDGFRA PDGFRL PDHB PDK4 PDLIM4 PDP1 PEG3 PER1 PFDN4 PHC2 PHF20L1 PHLDB1 PIK3R1 PLA2R1 PLAC9 PLAUR PLBD1 PLK2 PLOD1 PLPP3 PLXDC1 PMEPA1 PNP PODN POLR2F POMP PPP1CC PPT1 PRDX1 PRKAR1A PROS1 PRRX1 PRRX2 PSAP PSMA6 PSMA7 PSMB2 PSMB4 PSMC2 PSMD12 PSMD8 PTGES3 PTGIS PTGS1 PTMS PTN PTPN12 QPCT RAB5IF RAC1 RAD21 RAN RANBP1 RBM3 RBPJ RCN1 RCN3 RCSD1 RESF1 RET REV3L RHOJ RING1 RIOK3 RNASE4 RND3 RNFT1 RPL13 RPL15 RPL28 RPL36AL RPL7L1 RPLP0 RPN1 RPS12 RPS16 RPS24 RPS28 RPSA RRBP1 RSRP1 RUNX1T1 S100A10 S100A11 S100A13 S100A4 S1PR1 SAP18 SAT1 SC5D SCIN SDF2 SEC11C SEC61B SEC61G SEC62 SELENBP1 SELENOK SELENOM SELENOS SEMA6D SERBP1 SERPINE1 SERPING1 SERPINH1 SERTAD1 SET SF3B6 SGCB SH2D3A SHC1 SHISA4 SKIL SLC1A5 SLC29A1 SLC38A2 SLC3A2 SLC43A1 SNAI2 SNRPB2 SNRPD1 SNRPG SNTB2 SPARCL1 SPART SPCS2 SPIN1 SPON2 SPP2 SPRY1 SPRY2 SQLE SQOR SREBF1 SREBF2 SRPX SRSF3 SRSF6 SRSF7 SRSF9 SSB SSR3 STAT3 STIP1 STT3B SUGT1 SUMF1 SUPT20H SVIL SWAP70 SYT4 TAF11 TAF9 TALDO1 TAX1BP1 TCAF1 TCF7L2 TCIM TES TFG TGFB2 TGFBI THBS1 THY1 TIMP2 TMBIM4 TMBIM6 TMED2 TMEM100 TMEM14C TMEM176B TMEM204 TMEM47 TMOD3 TMSB4X TNFRSF12A TNNC1 TOB1 TOB2 TOMM6 TOP1 TP53I13 TPI1 TPM1 TPM2 TPM3 TPM4 TPRG1L TPT1 TRAM1 TRIM47 TRIR TSC22D1 TSC22D3 TSKU TUBA1A TUBB4B TUBB6 TWIST1 TXNIP U2AF1 U2SURP UBB UBE2A UBE2D2 UBE2D3 UBE2L3 UBE2S UBL5 UBR5 UQCR11 USP53 UTP6 VIM VIT WASL WNT11 XDH ZBTB16 ZBTB7A ZFAND5 ZFP36 ZFP36L1 ZFX ZFYVE16 ZNF326 ZNF706 ZYX
Column: JCSM-14-2152-s006.xlsx-Table_S8-gene
Caption: and 457, respectively, including many specific to FAP C3 or C4 (Figure S5A–C; Tables **S8**)  Table S8. DEGs between Wagyu and Brahman FAP C3  Click here for additional data file

Genes (15): BANP CASP8AP2 CEBPZ ELF2 HOXB4 ID2 NAB2 NFE2L1 NFKBIA PPARGC1A PSMB5 SETD7 TASOR TFEB ZFHX3
Column: JCSM-14-2152-s008.xlsx-Figure_S3-Unnamed_0
Caption: DLK1 inhibits multiple mesenchymal cell differentiation processes, including adipogenesis, through Notch‐related and ‐unrelated mechanisms [S37–**S4**]  Table S4. GRN regulating differential FAP gene expression. 1 indicates positive regulation. ‐1 indicates negative regulation. 0 indicates no regulation  Click here for additional data file

Paper: PMC10570087 (part 3 of 3)
